Source: Rummagene, which extracts columns of genes from supplementary tables. Genes are given as human symbols even where the study used another organism, and not in the table's order.

Genes (6): EP300 H1-4 CREBBP ARID1A KMT2D EZH2
Column: v1.xml-Table_1-Epigenetic_modifers

Paper: PMC6842442
